Gene lists read by software from the paper's tables and supplementary files (Rummagene). Names were converted to human gene symbols, whatever the organism studied; row order is not kept.

Genes (107): CASP7 STK17A CHEK2 CLPTM1L PKN2 SAP30BP PIM1 DYRK2 SH3GLB1 SRGN PDCD6IP AIMP1 TNFAIP3 BCL2A1 PYCARD NLRC4 HINT1 ZFAND6 BCL2L12 CASP2 BUB1B TGFBR1 CFLAR IGFBP3 APBB1 DIDO1 LITAF BIRC3 PDCD5 RBM5 SMNDC1 BCL10 BUB1 APAF1 CTNNBL1 MKNK2 NOL3 DAXX CASP6 TRAF7 THOC1 TNFRSF1B PML S100A8 DRAM2 AIMP2 TRAF5 SLC75A1 SHISA5 UBE2D3 RIPK2 DAP NTN1 HMOX1 XBP1 NOD1 RNF216 TNFRSF10B KIF1B CASP1 TRIAP1 PPP1R15A MCL1 ADAMTSL4 PDCL3 ITGB3BP TNFRSF1A STK3 BIRC2 BIRC5 DRAM1 MUL1 BFAR PDCD2 RPS3 MELK TMEM219 PLK3 NEK6 STEAP3 PTRH2 TNIP2 TRIB3 THOC6 DAP3 SRA1 LGALS1 BNIP2 S100A9 TRADD DAPK3 CDCA7 SGPL1 CARD8 TNFRSF19 DDX47 GPR65 TNFAIP8 FADD MAPK1 CASP3 IFI16 STK4 TMEM214 PHLDA1 CIB1 CHI3L1
Column: 12943_2020_1137_MOESM5_ESM.docx-2-CGGA_Rembrandt_SNHG12_positively_related_genes
Caption: Additional file 5: Table S5. The differentially expressed lncRNAs in CGGA, Rembrandt and GEO data sets; Table S6. Predicted miRNAs targeting to SNHG12; Table S7. Predicted SNHG12 and miR-129-5p target genes

Genes (162): REEP3 TIMELESS RBL1 MCM6 HAUS3 CDK3 E2F6 RCC2 DYNLT1 RALA UHRF1 CHTF18 PPP1CA E2F2 ZNF207 DLGAP5 ZC3HC1 ENTR1 CDCA3 BANP HAUS5 LIG1 ASPM CHEK2 ECT2 HMG20B MCM7 REEP4 TAF1 MCM3 CENPF CDC23 RBBP4 RAD50 SON CHEK1 FBXO5 TACC3 BOD1 ZWINT RPS3 ESCO2 PHF8 CDT1 PHF13 ESCO1 CDCA7 BUB1 CENPA SMC1A CKS2 KIF2C NCAPD3 ZWILCH NASP RB1 RPS6KA3 MCM5 CDCA7L NEDD9 SASS6 MASTL CUL4B MITD1 MCM8 NDE1 GADD45A MAPK1 SMC5 RASSF1 NSUN2 HELLS PRPF40A KIF18B TPR USP3 USP39 CCNB2 NEK6 HAUS8 E2F7 CDK7 CCNB1 E2F8 RCC1 KATNA1 NUP37 STK10 CIB1 DBF4 CEP164 SMC4 FANCD2 EIF2AK4 RAD17 CDCA2 UBE2C KIF11 WTAP MAPK7 RINT1 CDC6 PTTG1 CSNK1A1 CKS1B CCNK BIRC5 PPP1CB RBBP8 NDC80 TFDP1 SEH1L BUB1B CDK2 NEDD1 LATS2 GNAI3 ANAPC4 BIN3 CDC73 ITGB3BP PIMREG MIS12 CDC20 PDCD6IP CHFR SKA2 AURKA MAP3K20 WEE1 CEP55 SPAG5 NCAPD2 KCTD11 ANKLE2 CD2AP CCNA2 PIM1 TRIOBP USP37 HAUS2 STEAP3 ARF6 MELK TIPIN PTP4A1 MDC1 PKN2 HAUS1 NUF2 NCAPG PLK3 MAD2L2 PDS5A CDCA8 KHDRBS1 ERCC6L KNTC1 NUSAP1 PIK3C3 AHCTF1 E2F3
Column: 12943_2020_1137_MOESM5_ESM.docx-2-CGGA_Rembrandt_SNHG12_positively_related_genes_1

Genes (584): TMX3 ETF1 COMMD6 IGF1 PGAP1 GLIS3 ACTR8 MIMS2 AHDC1 SOX4 SDAD1 ARHGAP24 ZNF395 SPIN4 TENT5A KLHL24 GPR180 ARSK CCDC93 UBE2R2 GLCCI1 TMTC4 CRISPLD1 SLC7A1 GTF2H1 CTBP2 PTPN4 ERP44 PHF12 SPOCK3 ARL5A SPIRE1 HSPA13 DSC3 SLAIN2 PUS3 ARPC5 MPP7 TP53INP1 ITPR2 DTL ALPL HEMK1 HLA-DQA1 SEMA3A ADD3 EGR3 WIPF2 PCDH19 MAP6D1 OPN5 HBS1L CLVS1 ANKRD12 SLC13A1 AADAT C9orf40 RIMS2 PCDH17 PERP VXN REEP1 SLC1A2 PAQR8 SBK1 SH3BP5 NCOA1 PAK2 NMD3 CRLF3 TBC1D8B GANC RARRES1 FOXE1 MAP7 TACC1 PTPN12 PITX1 RO60 FAM43B EI24 SH3KBP1 SLC30A6 CD1B POU3F1 CACNG2 BCL10 SMC1A GLRA3 CALHM1 KLHL31 LRRC27 NRBF2 CADM3 RPS6KB1 SLC16A7 CRB1 NFKB1 PF4V1 GALNT1 MLH3 XCL1 GCA CXCL5 CAMTA1 AUTS2 CHRNA3 LHFPL1 PPP3CA TAF5L PTCD3 GDE1 KRR1 TXNDC15 KLHL28 USP15 UNC13A FAR1 ZNF609 FNDC5 COL5A1 KIF5C XKR6 COX18 KLF12 CCDC170 CELF4 SLC6A2 HEMK2 TOMM20 FAM111B ATP23 DDX21 DOCK3 VGLL3 THSD4 RNF32 DNAJA3 APOBEC3F CYP27C1 PKIB CRTAM ATG14 ICAM4 SERPINB13 CCDC43 SMARCC1 GIGYF1 GABRG1 COL19A1 WWC2 SNAP29 DYNLT3 TERF2 SLC5A7 DNAJC13 WNT5A TBC1D15 AS3MT SLC26A2 CEP126 TTK ZNF471 DSTYK LRRN4 MYCT1 MINDY2 PDPK1 NIPBL SIPA1L3 LYPD5 VCP PDZRN4 CCR1 SAMD9 GAPVD1 CYLC2 ODAPH NMNAT2 MAN1A1 FBXL4 RGS5 ANKRD55 HOXC13 ZEB2 ZBTB10 MRPL57 SMCO1 KIAA0408 MTARC1 LHX2 MTR DORIP1 TMEM267 RYBP PTPRZ1 CHML TOX LMNA XRCC2 KAT6B ZMAT2 HIPK1 PRPF4 GHR ZFP36L2 HMGB1 ATP8B4 LIN28A INTS13 AMMECR1 CFAP20 PLPP6 BACH2 ARL6IP6 F13A1 BPTF OCRL POFUT1 C6orf120 ZBTB34 CAMSAP2 BTBD6 FOXD3 PMEPA1 MBP APPBP2 CBLB PTN CADM1 HPGD PGR PIEZO2 PREPL U2SURP PLA2G12A MYT1 SULT2A1 NUFIP2 UBE2K MAF RSBN1 CTDSPL2 AKIRIN1 EIF4G3 CNTN4 SLC43A1 PLK4 ZBTB8A MFAP4 JAG1 NFIX ZNF704 MYO9A ANGPTL1 KIF3A SLC25A25 ATF5 BBS12 PKNOX1 GLYR1 EMP1 CDC42EP3 YWHAB B3GALT1 DLGAP2 CZIB TMEM123 BCL11B EDA2R OXNAD1 ADAMTS18 XIAP ANKRD54 PTPRT ADCY2 SYNC SBF2 PRDM1 MED26 GNRHR ABCC5 ANK3 SEPHS1 LMBR1 SLU7 AGA SHOX2 SPPL2A TRIP13 ROCK1 CALCR CIB2 PRKAB2 DUSP10 FBXW7 CSPG5 DKK2 RYR2 CBX7 ZFX AP3B1 C6orf47 KCNIP3 DIS3 DNAJC6 IL12B GINS3 NF1 FMR1 PKHD1 COX15 KLF13 SDC2 TENT4B ATP9A ALOX12B TAOK3 SHOC2 UBE4B SNCA OTUD7B FAM8A1 MCFD2 NFIB C9orf78 MRPL44 RNF217 PIK3R1 BNC2 ZBTB5 TRIO TBC1D9 DLC1 FXN MAPRE1 KANK4 SETX NUDT10 ANKH UNC13D NEXMIF PLEKHH3 VIPAS39 NOL4 CPLX3 USP47 NALCN PTPRB UNK ZBTB4 SEMA3D SESN3 PWWP3B ATRN KLHL32 DTD2 IL13RA1 NEDD4 GATA2 TSPYL4 TFEC S100A2 DDX6 EP300 ANKS1B FRMD4B POF1B SPIN3 DCPH1 APCDD1 NPY2R TRAT1 NRXN2 PCNX4 SOX2 SIM2 SIM1 RAD51B FCHO2 CREB3L2 MAP2 NAA15 RBMS3 SORBS1 NXT2 FHIP2A NPAT RETREG1 PCDHA9 EPM2A ADAM9 SOSTDC1 BMPR2 SGMS1 SNAPC3 BCHE FLRT2 FGF12 PRKCE ADHFE1 ARL6IP5 GPR161 TIAL1 NDUFA10 LRIG2 DNAJB6 SUN2 ENDOD1 NEUROD2 ZXDB SLBP PKD2 LMO7 KIF26A MEFV ARID4A E2F7 PRKCB ATP10B ZNF281 RHBDL3 CPEB3 CREB5 CAMK2N1 EXOC5 ANKRD49 MAPK1 TRIM9 GDA SLMAP GBP4 SALL4 FSTL5 TMEM121B ZBTB33 ENPP4 MS4A12 NRG2 RBM47 CABS1 TRA2B NR2C2 CD2AP ISOC1 KLF17 FBXO30 NRN1 LBR PTER CAMLG ATP7A F2R TGIF2 CACYBP TAL1 TECRL ZNF793 CDH19 CCSER2 MANEA OTUD6B RET NPFFR2 MMP19 WDR35 SOX3 POU2F2 DCAF4L1 LDB3 CBX4 SLC17A6 AMOTL2 VASH2 GALNT12 IL17RB GNA12 YBX3 CALM1 PAG1 STOX2 DLX2 RAB22A TM7SF3 CLNK ZNF208 STAT3 RBAK ARHGEF10L TYW1 ATP8B2 ZNF514 OSTM1 NFE2L2 CNNM1 KCNK1 MEGF11 ZBTB7C GOLGA5 PTGFR ALS2 GFRA2 NUP43 TMEM245 SPOPL SEC61A1 PIGK CUL3 MYCBP2 UBR1 MINAR1 CNN3 RASSF5 BTBD10 PARD6G C1RL TET1 ING3 IL27RA ZNF264 ADGRF5 CRIPT MAN1A2 TSHZ1 SMAD4 VPS26A RTF1 LRIG3 NPHS2 ACYP2 MXD4 GPR37 UBASH3B ABCB1 AFAP1L2 FCHSD2 CTTNBP2 AMMECR1L NR4A2 ADAT2 VEZF1 ELF1 NPEPPS NUP50 CASP6 RFX7 STAT5B TMEM14A SEC23A CAMK4 TIAM2 ABHD3 S1PR3 CELF2 TSPAN13 TASL LRIG1 CHMP2B THUMPD1 RHOU ASAP1 NAP1L4 FOXP1 RMDN1 CHD7 PDE1A ELF2 YOD1 HNRNPA3 MFAP3L STK3 ACER3 ARID1B TASOR2 TULP4 PPP1R12A ZDHHC23 PBX3 USP6NL IFI44L GABBR2 SDHAF3 PYM1 CDKN1C
Column: 12943_2020_1137_MOESM5_ESM.docx-2-miR-129-5p_putative_targets_DIANAmt_miRanda_miRDB_Targetscan

Paper: PMC7011291
